Paper: PMC11176422
Gene lists read by software from the paper's tables and supplementary files (Rummagene). Names were converted to human gene symbols, whatever the organism studied; row order is not kept.

Column: DataSheet_2.pdf-4-Unnamed_0
Genes (6): JAK2 IL6 STAT3 CRP KRT19 IL6R
